Paper: PMC7738636
Source: Rummagene, which extracts columns of genes from supplementary tables. Genes are given as human symbols even where the study used another organism, and not in the table's order.

Column: Table_4.xlsx-hsa-miR-190b-Unnamed_0
Caption: Database of Human microRNA Target Predictions, with the predict score as “very high” ( **Table S4**)  Target mRNAs of hsa-miR-210-3p and hsa-miR-190b  Click here for additional data file
Genes (453): ACBD3, ACTG1, ACTR3, ADGRB3, ADGRE3, AGFG1, AGPAT5, AGPS, AICDA, AK4, AKIRIN1, ALPK3, AMMECR1, ANGPTL1, ANKRD34A, ANO4, ANXA7, AP1S2, AP3D1, APAF1, ARF4, ARHGEF12, ARK2N, ARPC5, ARPP21, ASAP1, ASAP2, ATG7, ATXN7L1, B4GALT6, BACH2, BBS4, BCAT1, BCL11A, BCLAF3, BLOC1S6, BNIP3L, BOC, BTBD3, C1GALT1C1, C21orf91, C3orf38, C5orf15, C6orf120, CA10, CACNA1D, CACNB4, CADM1, CALCR, CAND1, CAPS2, CAT, CCDC186, CCL22, CD1C, CDH2, CDH6, CDIN1, CDKN1B, CDNF, CEBPA, CELF4, CELF6, CEP170, CHD7, CHMP7, CKAP2, CLEC12B, CLGN, CLOCK, CNGB3, CNN3, CNR1, CNTD1, COL11A1, COQ10B, CPEB3, CPNE8, CPOX, CREB1, CREB5, CRISPLD2, CROT, CSDE1, CSMD1, CSN2, CSRNP3, CT47A1, CT47A11, CT47A6, CYP24A1, DAB2IP, DAG1, DCAF8, DCLK1, DCUN1D1, DENND5B, DEPDC5, DIAPH3, DICER1, DIRAS2, DMD, DMXL1, DNAJB14, DOCK9, DRP2, EBF3, EDIL3, EDNRA, EFR3A, EID1, ELOVL5, EMC2, ENOX2, ENTPD1, EPB41, EPB41L4B, EPC2, EPHA5, EPHB2, ERG, ERI1, ESR1, EYS, F2R, FAM110B, FBN1, FBXO22, FBXO33, FGD6, FGF14, FGF2, FGL1, FLRT3, FNDC1, FNDC3A, FNDC3B, FNIP1, FOXJ3, FOXP1, FOXP2, FRMD6, G3BP2, GABPA, GABRB2, GAN, GCC1, GCLC, GDF11, GNG2, GPHN, GPR137C, GPR26, GREM1, GUCY1B1, GYG1, HAS2, HBS1L, HCN1, HECA, HECW1, HECW2, HERC3, HGF, HMGA2, HNRNPA2B1, HNRNPU, HPGD, HS2ST1, HSPA4L, HUS1, IGF1, IKZF2, IL1RAP, IL2, IPO8, IREB2, IRF2BP2, IRF8, ISOC1, ITGB8, ITSN1, JCAD, KCNA4, KCNIP4, KCNMB2, KCNQ5, KCTD12, KCTD3, KCTD9, KDM5A, KIF20B, KIF5C, KLF15, KLHL42, KLHL7, KPNA4, LARP4, LDLRAD4, LEPR, LMBRD2, LNX2, LPGAT1, LPP, LRP11, LRP1B, LRP2BP, LRRC31, LRRTM2, MAF, MAGI2, MAP1B, MAP3K2, MAP3K7CL, MB21D2, MBLAC2, MEAF6, MED13, MED4, MEF2A, MEF2C, MEGF10, MEGF9, METAP1, MEX3B, MFAP3L, MFSD6, MIER1, MMAA, MMP8, MOB1B, MPZL1, MPZL2, MRS2, MRTFB, MUC17, MYCBP2, MYEF2, MYH10, MYO5A, NADK2, NAV3, NBEA, NCAM1, NCK1, NCOA7, NEGR1, NEUROD1, NFASC, NFAT5, NFIA, NFIB, NFKBIZ, NKAPD1, NLGN1, NOLC1, NPAS2, NPNT, NR3C1, NRG3, NRXN3, NTS, NUMB, OR51E2, ORC4, OSBP2, OSBPL6, OTUD4, OVOL1, PABIR1, PAPOLG, PARP14, PAX3, PAX6, PCDH17, PCDH9, PCDHB13, PCF11, PCLO, PCNX4, PDE7B, PDS5A, PFDN4, PHF20, PHF20L1, PHIP, PHLPP1, PI15, PITPNA, PJA2, PLCB4, PLD1, PLEKHA1, PLEKHF2, PLPPR5, POC1B, POF1B, POLI, POU3F2, PPCS, PPP2R2C, PPP2R5C, PPP3R1, PRDM16, PRDM2, PRKRA, PRPF39, PSD3, PSMA8, PTCH1, PTER, PTGR3, PTHLH, PTPRS, RAB10, RAB8A, RALGPS1, RAP2B, RBAK, RBL2, RCAN2, RCOR1, RFK, RGL1, RGS18, RGS21, RGS5, RIC1, RIMKLB, RIPOR2, RLIM, RNF125, RNF138, RNF144B, ROBO2, ROCK1, RP2, RPL37, RPS6KA3, RSBN1, RSPO1, SAMD4A, SAMD8, SANBR, SBNO1, SCAF11, SCPEP1, SEC14L1, SEC22A, SEC23A, SEMA3D, SETBP1, SETD7, SF3A3, SGCD, SHANK2, SLC17A6, SLC25A5, SLC26A3, SLC2A2, SLC35A3, SLC35F5, SLC49A4, SLC71A2, SLC7A11, SLITRK1, SMAD2, SMAD4, SMC6, SNX13, SOCS6, SPATA18, SPC25, SPTBN1, SRSF1, SSR1, ST6GAL2, STC1, STC2, STK17A, STK24, STK35, STK38L, STS, SUSD4, SYNJ1, TANK, TAOK3, TBC1D14, TBC1D9, TCF3, TCF4, TENM1, TEX15, TFEC, TLCD4, TMEM161B, TMEM45B, TMF1, TNFRSF19, TNKS, TNPO1, TNRC6A, TNRC6B, TNRC6C, TOMM5, TP53INP1, TRA2B, TRAM1, TRAPPC13, TRIM10, TRIM33, TRIM36, TRIM55, TRIO, TRMT5, TRPS1, TSHZ1, TXK, UBA6, UFM1, UNC119B, USF3, USP15, VCPKMT, VPS41, WASHC4, WDFY3, WDR44, WDR72, WSB1, XPO1, XRN1, YTHDF3, ZBTB1, ZBTB11, ZBTB41, ZDHHC15, ZFC3H1, ZFP1, ZIC3, ZKSCAN8, ZMYND11, ZNF229, ZNF275, ZNF280C, ZNF280D, ZNF529, ZNF608, ZNF652, ZNF665, ZNF697, ZSCAN31

Column: Table_4.xlsx-hsa-miR-210-3p-Unnamed_0
Caption: Database of Human microRNA Target Predictions, with the predict score as “very high” ( **Table S4**)  Target mRNAs of hsa-miR-210-3p and hsa-miR-190b  Click here for additional data file
Genes (201): ABCB9, ACVR1B, ADAMTS5, ADARB1, AIFM3, ALDH5A1, ANTXR1, ARMC1, ATG7, ATP11A, B4GALT5, BAZ2B, BCL11A, BDNF, BICRAL, C11orf58, CAMTA1, CCNL2, CD59, CDIP1, CELF1, CELF2, CEND1, CHN1, CHRM3, CHST1, CLDN1, CLUH, CNRIP1, CORO2B, COXFA4, CPEB2, CSF1, CYGB, DCAF5, DENND6A, DHX58, DICER1, DIMT1, DLX1, DSG1, DTX1, DYRK2, E2F3, EFNA3, ELFN2, ELOVL6, ENOX2, EPB41L1, EPHB2, FAM89B, FBXO31, FCHSD2, FGFRL1, FKBP1B, FLNC, FOXN3, FOXP1, FUT8, GCNT1, GDE1, GEMIN8, GET4, GGNBP2, GIT2, GOLM2, GOLPH3, GPD1L, GPR39, GRIK2, HDAC4, HIF3A, HIVEP2, HMGCS1, IGF2, INHBB, INSIG1, IP6K3, IPO5, ISCU, KAT6A, KCMF1, KCNA3, KCNH5, KLF12, KLF6, KLF7, KMT2B, KMT2D, KPNA1, KRAS, LEPROTL1, LRRC8A, LURAP1L, MACROH2A1, MAPK1, MBTD1, MDGA1, MEF2A, MEF2D, METTL13, MEX3B, MGRN1, MID1IP1, MIGA2, MNT, MRM2, MTMR9, MXD4, MYH11, MYT1L, NAA30, NCAM1, NEFM, NEUROD2, NFAT5, NFIB, NFIC, NFIX, NPTX1, NR1D2, NR3C2, NSD3, ONECUT2, PALM2AKAP2, PANX3, PITHD1, POU2F1, PPP1CB, PPP1R2, PPP1R9A, PPTC7, PRPF38B, PSAP, PTPRK, RAB26, RAB27B, RAP2B, RAPGEF2, RCAN2, RECK, RHOQ, RRP1B, RUNX1T1, RUNX3, SAMD12, SCARA3, SDF2, SEC24B, SEH1L, SEL1L, SEMA5B, SH3BGRL, SIN3A, SIN3B, SLC16A14, SLC1A2, SLC25A26, SLC38A1, SLC60A1, SLC6A1, SLC71A2, SMG5, SMIM12, SORBS2, SPRED2, ST3GAL3, STAT6, SUZ12, SYNGAP1, TBL1X, TET2, TFAP2A, TFRC, TLX1, TMEM40, TNPO1, TNPO2, TNPO3, TNRC6B, TRIOBP, TSTD2, TTC13, TYW5, USH2A, USP6NL, VAMP7, WDFY2, WLS, XPO7, YAF2, YES1, ZFAND3, ZNF148, ZNF407, ZNF451, ZNF462, ZNF526, ZNF626, ZNF827, ZXDB

Column: fonc-10-579868.nxml--Gene
Caption: up-regulated genes and 52 down-regulated genes were found significantly associated with OS (P<0.05) ( **Table 2**)  Prognosis-related DEGs in breast cancerAKR1E2CASP14CWH43DPYSL5IVLL1CAMMMP1PSCASHCBP1SPDYCTMEM105TMEM45ATPRXLWIT1WT1ABCA10AGBL2BTG2C1orf168C1orf226CCDC160CCDC74ACCDC74BCCL19CD22CLDN19CLGNCLIC6COL17A1CRIP1CYP4F11DARCEGOTELOVL2EVLF2RL2FGD3FLT3FREM1IL33LAMA3LOC100128977LOC100130148LRP1BLRRC48MEOX1MMEL1MYO18BNKAIN1NOS1APNPY1RPLD4PRICKLE4RGL3SCUBE2SEC14L2SEMA3BSEMA3GSLC27A2SLC6A4SLC7A3SLC7A4SNTNSUSD3THSD7BTNNTPRG1
Genes (61): ABCA10, ACKR1, AGBL2, AKR1E2, BTG2, C1orf226, CASP14, CCDC160, CCDC74A, CCDC74B, CCL19, CD22, CLDN19, CLGN, CLIC6, COL17A1, CRIP1, CWH43, CYP4F11, DPYSL5, DRC3, ELOVL2, EVL, F2RL2, FGD3, FLT3, FREM1, FYB2, IL33, IVL, L1CAM, LAMA3, LRP1B, MEOX1, MMEL1, MMP1, MYO18B, NKAIN1, NOS1AP, NPY1R, PLD4, PRICKLE4, PSCA, RGL3, SCUBE2, SEC14L2, SEMA3B, SEMA3G, SHCBP1, SLC27A2, SLC6A4, SLC7A3, SLC7A4, SNTN, SPDYC, SUSD3, THSD7B, TMEM45A, TNN, TPRG1, WT1
